Paper: PMC13690237 (part 2 of 2)
Gene lists read by software from the paper's tables and supplementary files (Rummagene). Names were converted to human gene symbols, whatever the organism studied; row order is not kept.

Column: pone.0359621.s003.xlsx-Sheet1-Unnamed_2
Genes (51): CX3CR1, C2, TARDBP, PAX6, COL11A1, CDR2, VAC14, CILP, DLGAP1, DLG5, CFHR3, C3, RAX2, CFH, DLGAP3, CFB, DLG4, TLR4, CST3, KCNJ13, CFHR1, SIX6, DLG2, ASPN, PDE10A, ACO2, MMP19, PRCD, EFEMP1, HTRA1, APOE, COL9A3, P3H2, DLG1, DLG3, DLGAP2, ERCC6, ABCA4, DLGAP5, DLGAP4, RPGR, FBN2, C1QTNF5, CFI, C9, NUP62, PDE8B, HMCN1, SLC6A6, THBS2, FBLN5

Column: pone.0359621.s003.xlsx-Sheet1-Unnamed_3; pone.0359621.s004.xlsx-Sheet1-Unnamed_1
Genes (1950): PLA2G2A, PDE8B, TBX20, DERL1, SLC2A10, FOLH1, RCSD1, PROM1, MMP19, GATA6, HLA-B, PVALB, ULK2, TYMP, C9, NOS2, NTRK2, SNX9, NTN1, C1QTNF3, NKX2-6, TP53BP1, WDR73, P3H2, FOXC2, TNFRSF10A, IGF1, CBX4, RAD51, PITX2, FHOD1, NEXN, ELN, CD27, NMT1, GGCX, ANKFY1, RNASEH2C, DSPP, CHD8, METTL16, ATP13A2, PHF2, MMP9, CSGALNACT1, CBS, PIWIL1, AMELY, FOXI3, ATG4A, LRR1, MAP3K5, APEX1, CHST7, RAD23B, HMX3, CCN2, SHROOM3, CDKN1A, CLTCL1, WT1, ITCH, ADAMTS15, CLDN7, C1QTNF5, SMURF2, RNMT, TBX1, CASP9, ATP5F1B, THBS2, GNB1L, TTN, IL12A, NFE2L2, SOX5, EMP1, ACTN3, ITGAV, VMA21, MT-ND2, ITLN1, PRDX2, CYP3A4, COQ8A, CARM1, GHR, STAB2, CXCR4, BUB1, BMPR1B, SGMS2, CNMD, WDR5, FGF13, BGN, EFEMP1, AGTR2, RPS4Y1, DICER1, MAG, PRKD1, NPY, RPGR, CD36, SLC40A1, ATP2B4, NRXN1, HRAS, DNAJB4, HP, PITPNM1, MEF2C, HRK, MESP2, NPHS2, MT-ATP8, OPN1MW3, HOMER1, NFKBIA, ACKR3, ASB11, ZBTB20, TIPIN, DLGAP3, COQ6, GRB10, FOXN1, WWTR1, PRCD, FBP2, CAND1, TRAPPC10, HSPB1, LOXL2, FOXO6, PAPPA, RIPK1, FRS2, TGDS, XPO1, MYD88, DOK7, SHH, MT-ND3, CECR2, TFE3, PRPF31, COL11A2, MAPK7, MEOX1, ASXL3, PECAM1, ANK1, VIP, CMKLR1, ADAM8, NR3C1, CSGALNACT2, FGF10, ADAMTS1, TLR9, RNF6, FBLN2, GSK3A, TRIAP1, IL4R, GRIN1, FAH, OSGEP, ZNF704, POLG2, EPHA4, TCEA1, ADAT3, CACNA1A, MYL9, CDCA2, LFNG, ACSL1, RPL14, NSUN5, CDC20, YAP1, JMJD1C, HHIP, PON1, HTRA1, SIAH1, IL4, PDE10A, TRIM54, CCR1, ERN1, HMOX1, ARSL, MRPL40, DLG3, IL18R1, RANBP2, AQP5, FOXF1, RUNX1, KLF10, HOXB13, FBXW5, JAK1, INCENP, PHF8, DLL4, CORT, PAPSS2, DGCR6L, ENG, LAMA5, FBN2, TTC7A, G3BP1, THBS1, SFRP4, H3-3B, MOK, LACC1, PCNA, MAGEA1, CDR2, RYR2, LPCAT1, MMP3, NR2E3, P4HTM, HSF1, BCS1L, TIMP3, RCC2, PABPN1, PIGO, KCTD13, RPL8, STC2, RPA2, JUN, CCR2, ADAM17, FGF8, ADCY5, CFB, GUCY2D, ATG9A, ARID2, HGD, CST3, KDM4A, LRRC8A, DLGAP1, ERCC8, IKZF1, PTH, SCN9A, EGLN1, DISC1, EFNB2, ABLIM1, THBD, PTH1R, BID, SYNPO, SYNJ2BP, GPC6, CDC42, LMX1B, GLMN, STAT3, MYOT, CTNNA1, TNFRSF1A, CAPN2, DDIT4, HLA-DQB1, GPC3, SLC6A4, NPR3, SMURF1, VCP, NRP2, CLIP4, MIF, NOS1AP, SLC20A1, SQSTM1, RPS3, MATN3, TNFRSF6B, MCCC1, SLC19A2, SLC26A2, PDE4B, CDYL, CSF2, XCL1, TUBGCP5, ANK2, ZFPM2, KRT18, COX10, CCNB1, ZEB1, IGFN1, KCNE1, SLC6A6, CLDN5, SYNC, LBX1, ADAMTS7, CAV1, CAVIN4, SESN3, IL33R, NAIP, TRAPPC12, KCTD19, SUCLA2, SNU13, AAAS, FCGR2A, ADCY6, DIABLO, IL32, AGER, IAPP, HOXD13, OTULIN, SAP30, DEF6, IFT57, ITGB1, MTFMT, STOX1, CD4, SEMA3A, SP7, DUSP1, PSIP1, TRIB1, GPC1, POLR1A, CFHR1, PRPF3, ARL8B, NT5E, ITGB1BP2, SYVN1, NEFL, NPTX1, KRT5, ARF4, CTBP1, KCNB1, STUB1, GAP43, RAN, ASB3, DGCR6, S100B, CHD7, RAB33B, CCL25, SLC39A7, CRB2, CD151, GSC2, PLP1, FBXL22, GJC1, CLEC3A, ANGPT1, PIGQ, MYPN, CHPF, GNB1, CHAF1A, LTBP3, PENK, PRTN3, TENT5A, FAT4, MAPK3, DCC, PAX1, GPER1, SRGN, IFNAR1, GUCA1A, TNFRSF1B, CORIN, ADAMTSL2, SPECC1L, CEBPB, NGFR, APOE, SERPINC1, ELAVL1, FGF7, SEMA3C, CDT1, PLOD3, FBN1, DAP, CCND1, CKB, DNMT3B, CHST3, NPPC, TNFSF11, ACAD9, MED1, MYH11, SCN4B, SPP1, CRYAB, MAP1LC3B, TIMP1, TBX6, FBXO22, CGAS, SACS, CFHR3, XPA, COL9A3, ADAM15, RPS16, SLC13A1, SORBS2, FASLG, HYAL3, PKD1, SDHD, TRPM6, ESR2, HIF3A, ASB2, SLC2A1, CASP8, PLD1, NFKB1, RPL15, JAK3, LDB3, PER2, ANKRD23, TFAM, DLX3, OGG1, COG4, ABAT, KDM3A, KLK3, CLASP1, GPNMB, POU5F1, KLF5, CEP97, PSMB2, SLC39A4, LIF, IFNG, PDLIM5, H3-5, DLGAP2, IRF7, SLC25A19, SELENOK, KCNN2, C3, XRCC1, USP9X, TEAD1, BCL9, RFWD3, TUBGCP6, PDX1, COMMD1, GINS2, RESP18, ATP1B1, MSH6, CFH, POLR2A, GRB2, PHF6, METTL14, OBSL1, MMP16, WIPI1, SOD2, CXCR1, CHSY1, FABP1, AFG3L2, HEY2, CASP3, AGO2, HMX1, TACO1, TET2, FLT1, PRKCE, RAPSN, B3GAT3, AMBN, TRMT2A, MYH10, OPA1, LILRB2, KIF22, PDE6C, FBXO2, FSTL1, MED15, MC1R, CYP2U1, TGFBR1, FABP4, CXCL6, PRICKLE4, IDUA, TGFB2, ZIC3, E4F1, NRAP, MGLL, SNAP29, PSMA3, YY1AP1, RAP2C, CALB2, NRG1, YTHDF1, RPSA, CHST6, IMMT, SERPINE2, GP1BB, PPP1CB, GPX8, TRAPPC6B, HYAL2, CSPG4, ISL1, HAND2, SMAD3, GNB5, SAMHD1, ADAR, KIF27, DERL2, CD8A, PRODH, CHST11, CXCL12, SLC10A7, PISD, PLOD1, ACE, TRAPPC2, MDC1, AKAP6, P4HA3, LCN2, SYNPO2, SDHB, MAP3K3, F2RL1, RBX1, PDIA4, DTL, KCNJ13, KERA, ZRSR2, BMPR2, BIN1, EHMT2, PAX9, GALNS, CDK9, COL11A1, ENAM, DLGAP4, GAS1, MIA3, LMNA, DLG2, GSTZ1, MATN1, HSPA8, WDR4, CHAD, MYL12B, NLGN4X, PLEC, FASN, DNAH8, RAB7A, HSPB2, HEBP2, IL17B, ENDOV, ARMS2, SPC25, GLI3, CASR, HMGCR, CENPP, CLEC3B, UCHL1, PEX1, TMEM65, WTAP, SMAD2, HEY1, SPTBN5, SLCO5A1, SOS2, TRAPPC4, SPG7, CA3, SKP2, NAP1L1, PAICS, ACTA2, PANX3, TANGO2, FKBP5, NDUFS4, DMRT2, FOS, CD164, RPS23, NHEJ1, B4GALT7, EARS2, FHL3, PGBD4, SDHAF1, THBS4, GZF1, PTHLH, ATG7, VCAM1, ATF5, ADH1B, DGCR2, WNT1, SIRT6, MYOZ2, PPP3CB, VEGFD, FXN, BAZ1B, OLR1, GTF2H1, COL1A1, ZNF121, SLCO2A1, GDNF, FGF14, SHOX2, SCN5A, TBX22, GDF5, DDB2, MMP28, SMAD4, TMEM126A, EYA1, NLRX1, CERK, TFB2M, ABCB1, CHRNA3, CSMD1, KCNK1, SIX1, PRG4, FHOD3, AARS2, SMN2, OPRM1, NOTCH1, MGP, CRLF2, OPN1LW, IFIT3, WAS, TAB2, TBX4, ORC1, RASSF7, MAP3K9, HSPA1A, MAT2A, ATG5, CTSL, ADAMTS5, NEB, PUM1, RRM2B, NR1H4, FOXE3, NOD2, TAC1, ABCC6, ERBB2, HS2ST1, COQ9, GMPS, CRELD2, RELA, NRIP1, SYNPO2L, TMEM187, CACNA1C, DKC1, KCNQ1, PLAU, LARS2, PSMB9, MPP3, EIF2AK4, P2RX7, GLRX3, FRMPD1, IL2, KDM5B, TNFSF10, CX3CR1, EIF4A3, FANCL, LEPR, ARVCF, ZFYVE26, SLC2A9, BECN1, CRLF1, TCEAL2, AKR1A1, EGR1, PKP2, PNP, NDUFAF5, SMAD7, MTA2, TGFBR2, NDUFV1, IRF3, LUM, BHLHE40, FGFR3, SUCLG1, CD2AP, EXTL1, POLI, DNAJB9, MYC, KRT4, KCNJ2, DST, CCL3, AQP1, HDAC4, NFAT5, ALDH2, VPS28, PYGL, MKI67, CDKN2A, KCNN3, GALR2, BMP7, CKMT1B, SLC7A4, TRAPPC8, TERT, CHSY3, GATA3, HES7, BRD7, NLK, ACVR1, TUBB4B, KIRREL1, DSC2, HCLS1, MAP2K2, CHD4, KLK10, CALM2, PLS3, ZNF598, HIPK2, GATA5, TNFAIP6, RELN, RUNX2, WDR62, PDLIM4, RARS2, HHAT, NUDT1, GCM2, VDAC1, FAM20A, KDM2A, WSB1, C10orf71, YWHAH, AKAP4, BUD23, MMP2, NOS1, ITGBL1, F9, SCO2, COQ4, MYOZ1, CORO2B, DNM1L, IL36R, TRPV2, PDE6A, PARVA, ADAMTS4, S1PR2, GRIA1, FGFR1, DNA2, KANSL1, SNRPN, KIF7, ROCK1, AAGAB, ANXA5, JPH1, CXCL8, PGM5, MYLK, SDHA, GPT, ZIC5, ATXN10, TRIM16, ITGAM, NCOA3, FRG1, SCN1A, DLG4, DBH, ADAMTS17, IL15, ANAPC2, HOXB1, NF1, SUPT4H1, PCID2, NFATC1, MSTO1, KLF3, CCR5, VAC14, H2BC21, CDH1, BLM, NPHS1, LACTB, AIRE, CALCA, KCNC3, BAG3, FOXC1, PPP2R2B, CCL4, MT-ND4L, PARS2, ENPP4, NDRG2, COMP, IGFBP6, SMARCA4, SLC20A2, DYM, ATP6V1B1, SGPP1, PITPNC1, IL1R2, PRPF6, ENTPD1, SEMA3E, TGFB1, DLL3, PARP1, C2, APLN, SMAD6, SIN3A, DDIT3, IGFBP3, HSPG2, NOL4L, PPARG, S100A1, MTO1, NOX4, TFAP2A, CHKA, SFRP1, POM121, CHRNA5, H3-4, ANGPT2, SULF1, PAH, GNPTAB, AKT3, PCSK1N, YRDC, TRMU, COL1A2, CCDC85C, ANK3, ANGPTL8, MAML1, MKS1, JUP, ENPP1, TRAPPC9, FAM111A, POLR2L, GRN, ETHE1, CA12, FGF18, ARHGAP24, CSF1, AHSG, IL12RB2, HMCN1, SURF1, MMP14, SLC2A3, GFRA4, BASP1, FAF1, ITGA11, SRI, EHMT1, ADAMTSL1, FUS, RREB1, COL5A1, LRPPRC, FIG4, BBC3, ATXN3, SLC6A3, PARD3, HPSE, LTA, ITGA5, RANGRF, MAT1A, TREX1, NIPA1, SNRNP200, SPON2, TWNK, ITGA6, TBCK, NOTCH2NLC, RING1, LRP4, HSP90B1, FBLN5, KAT5, CDH2, EWSR1, PTN, DCUN1D2, MT-ND4, PNPT1, NES, MYOZ3, EGF, GORAB, MAP1LC3A, DPP6, DEFB1, OPA3, VIM, MAPK8, SIRT3, KY, MAPT, TAP1, CCL11, GSR, MFN1, PHIP, ERCC3, NCAM1, FADD, METTL3, NOG, GNAT1, TNFSF12, LGALS3, EIF3A, NDNF, WRN, ATG4B, DLX5, RETREG1, FMOD, MYZAP, ERG, GATA4, MMP17, IL6R, IKBKG, ADGRG6, FRY, SAA2, MT-CO1, CCL5, ATP7B, RPS6KB1, SOX4, IL2RA, RNASEH2A, GRM1, MBTPS2, GLI1, NAMPT, MTOR, UBA52, IL17RA, PFKP, BTK, MTRFR, RETN, CYFIP1, CS, FOXP3, SSTR3, AMELX, WIF1, BMP6, SOX2, P4HA1, MYH6, NGF, GCH1, ACTC1, IPO9, IL18, KDM2B, CSRP2, CXCL16, EIF2AK3, LGALS1, MAPK1, SMAD5, TNMD, PIEZO1, CLOCK, ADSL, BDNF, TAP2, PPP2R5A, COPS8, MSX2, IL13, CETN2, ITGA1, TRAF6, EXT1, NR4A3, DES, APOL1, PTK2, MPZL1, PMM2, BRD4, PSMF1, FGF17, PDE6B, GBX2, DROSHA, RPS6KA1, POLR3A, ACVR1B, FAS, ZAP70, ST8SIA5, NLRP3, MYO18B, MAP2K1, SLC26A1, RETSAT, PDCD4, CXCL10, NUP85, TSPO, TSFM, PARVB, SCN1B, NRF1, RPA1, PPP1R12A, CTSG, TRIM63, SLC25A4, XIAP, GLB1, FGF20, GAMT, SUCO, DSP, NDUFB8, GRWD1, RAG1, PTEN, TCEA3, KEAP1, U2AF1, TUG1, ADAMTS3, CLCN7, ANKH, XYLT2, ZIC1, MMP10, EDN1, SHOC2, ADIPOR2, TBCE, ATP7A, CANT1, FBXL15, HIRA, PRL, PIEZO2, CRKL, DGUOK, YAF2, TFEB, CNTN2, MMP8, LRRK2, FGF23, CCNE1, MFGE8, ERCC6, H2BC13, MYH9, GFAP, MMP7, FEM1B, PSEN1, FHL5, CKM, LIMK1, CLDN1, IGFBP4, AQP3, GON7, TEK, PLA2G1B, KMT2D, TCIRG1, SLMAP, AGK, SMARCAL1, CD79A, ALK, FNDC5, HNF1A, WFS1, TRPA1, FN1, TUBA8, AMPD2, DRD2, BIRC5, CD34, FAM20B, TNNC2, LTBP1, TMEM63A, IL1RAPL2, KLK4, IL36RN, CRELD1, CFI, TRPS1, HSPA5, PHF23, AHCY, RYR1, PDE6G, KCNN1, RPS27A, SKP1, ALKBH5, ACO2, CCL2, WDTC1, KDM7A, EGFR, FMR1, NR2E1, GSDMD, COL6A1, PCDHB13, CREB1, COL9A1, FLNA, MBD3L5, SRSF2, CASP1, CDK8, CD44, SCARF2, PLAUR, YTHDF2, MYOD1, GUCA1C, GSK3B, COQ2, CLEC12A, LRP12, KLF4, CASQ1, LOXL3, MT-CO2, CUL4B, GPATCH2L, PTDSS1, SEC24C, TCAP, NAE1, XPC, IFNA1, NRAS, FBXO32, MYH2, PDGFRA, ATP5MF, IL11RA, GSN, KLHL3, FGF2, POSTN, CASQ2, ESR1, RIPPLY2, ACVR2A, PIWIL4, TNFAIP3, TSSK2, IL21, CD68, CCN5, IL23R, MAPK14, RNASEH2B, CD40LG, CD74, GRK7, TRAPPC1, PITRM1, SIX6, RCAN1, CAMK2B, LAPTM4A, NLRP12, MELK, AKT1, SEPTIN5, HPD, MED13L, RPTOR, CALN1, DNM1, THPO, SCRN2, SNAP25, EYS, CHI3L2, IL1R1, MPP4, SCN3B, ERAP1, INTS8, HS6ST1, CHPF2, CHEK2, LRTOMT, APTX, AMBP, PRKN, TPRKB, SCX, RANBP1, RACK1, ACTN2, HMGN1, QDPR, GREM1, ADAMTS6, CXCL1, CILP, SRRM2, BMP10, PGBD3, ECHS1, MANF, TGFA, RARRES2, SOCS3, CHST12, TCF7L2, PCSK9, IL12B, CCL7, MCOLN1, RD3, ACTN4, MT-ND1, TPM2, CTSD, GSDME, IL6, S100A6, ACE2, ERRFI1, LAMP2, ZNF74, IQANK1, SSBP1, CCDC141, PIGG, CFL2, H3-7, NDUFS2, PHKG2, UBE3A, ADIPOR1, SIGLEC7, CDKN1B, POLG, LIG4, EXTL2, ALB, TARDBP, IL23A, B2M, FBXW7, COL9A2, STMN1, UNC45B, KPNA1, AGO1, PTPRC, RCC1, PRPF4, NIPA2, TRIM28, SLC8A1, IL1B, MINK1, BGLAP, TRIM21, IL37, SESN2, SLPI, MYH7, DVL1, PDSS2, ETFDH, KIF20A, NDUFS1, SCN10A, MYH3, SFRP2, LTBP2, SUV39H2, GAS2, HGF, PRKAA2, RORA, NR4A1, ELOA2, FBXO21, ICAM1, APOA4, CD22, RHEB, GNGT1, GUCY2F, PINK1, TCEA2, ERCC1, HPSE2, ZNF592, PCYT1A, ADIPOQ, VEGFA, KIF21A, EXTL3, RTN4R, DRAM1, ARID1A, CAB39, GPRC5A, RBMS3, CNTN4, MT-ATP6, NCOA4, PPP1R12B, IL2RG, RUVBL1, GDF6, COL5A2, IGFBP2, SNX3, CSRP3, TBK1, FKBP1A, CDR2L, CFC1, MRTFA, GPI, ZFP30, ADAMTS12, EFEMP2, PLA2G6, CHST5, GPX4, SLC35D1, PTPRN, GRK4, FKBP1B, INS, GTF2B, COX15, CAPRIN1, CUL4A, FLNC, DOCK8, RAX2, FTO, TRAPPC11, SLC9A3, DDB1, SC5D, XIRP2, TRIM55, TK2, MGME1, TRPV4, USP15, MECOM, OPN1MW, COL6A3, UBE2D3, PRDM1, MCM4, RAD52, ATG3, LSM2, MTMR7, DSG2, ASH2L, TWIST1, PPARGC1A, CHEK1, PTGS2, MBD2, SMARCA2, MAP3K7, IL5, PHF24, FXYD1, H3C13, IL17A, GPX7, ELOA, TIFAB, ATXN1, RMND1, TBX3, DGCR8, H3C12, TNFRSF12A, BAX, AAMP, NTF3, SCD, IQCH, RAC1, HMGB1, MTERF1, WNT5A, CDAN1, INF2, ACTN1, FCGR3A, LAMB1, TMEM70, CCR6, ZDHHC8, CAPN3, UVSSA, ULK1, SOX9, FXR1, LAMP1, RYR3, SPOCK2, FGF4, CALML6, CRP, B3GALT6, CYP26A1, CSRP1, PANK2, SUPT5H, FANCC, CHI3L1, SOSTDC1, ATP1A2, LZTR1, EIF3B, TLR2, IGFBP5, TAC3, SCN8A, WNT3A, POLL, KDM5A, SOX10, CAST, GJA5, APLNR, JAG1, ATXN7, TNF, TP53INP1, PAK1, CHST15, CHST8, MLXIPL, PLCB3, CAMK4, MMP1, ATP2B1, DMD, MMP26, HBP1, TAT, ALPL, PDLIM7, IBSP, PFKFB2, BMAL1, WWP2, PRKG1, AR, OGN, NDN, DDR1, KCNK2, MCAM, COX5A, DLG1, MAGI2, DLG5, PIK3CA, ABCA4, PIM2, TLR4, SOS1, ATXN2, LRRK1, DVL3, FBLN1, GPS1, COL4A3, NOTCH2, PPP1CA, MYH14, TNRC6A, PLCE1, ARSJ, PLXNC1, FGF21, PKP4, ZWILCH, SESN1, PTPN11, SLC5A3, OFD1, PRPH2, BAG6, TMEM53, COL3A1, MYOC, DONSON, PIK3C2A, MPP2, GUCA1B, CYP4V2, TRAIP, SHOX, UBR3, SDC4, FGF22, PAK6, TRAPPC3, RAB40C, GAL, TMEM38B, DCN, STK11, GRK1, IL1A, CTBP2, ANGPTL2, SLC29A3, TNFRSF10B, NBR1, PHLPP1, IRF1, NDUFV2, TNFRSF11B, SKI, AKT2, HRC, MPC2, PNPLA3, POMC, CACNA1D, SP3, ATF4, IL18RAP, TXNRD2, JAK2, MET, VAMP5, PXYLP1, CTNNB1, TRPC6, GJA1, NKX2-5, PKDCC, JPH2, MFF, COL14A1, STAT1, PTGER4, MRPL46, NEIL1, TRPV6, SPSB2, LCA5, OPN4, PDLIM3, RTN4, PALLD, CLEC11A, ASIC2, NUP133, PDLIM1, KIAA1217, HSPD1, FOXO1, BCL2, RHOA, COMT, CTSK, FGFR2, THAP11, MTNR1B, FBXL4, FLNB, MFRP, MT-CYB, MUC1, ESS2, COQ8B, SIRT2, KRT19, HYAL1, EEF1D, CCL20, PAX6, ACP5, ASIC3, IGF1R, MOV10, GGPS1, MMP13, IL38, EBF1, GADD45G, MLYCD, PHOX2A, TICAM1, NFKB2, DAPK1, ADAM10, CPOX, PI4KA, TGFB3, SCO1, SP1, ACAN, TRPV1, CDH13, COL10A1, ADA2, SEMA3D, LRBA, PAX3, ACVR2B, KRT7, LEP, ALDH1A2, KAT6A, PPP3CA, CXCL9, OBSCN, RTN2, CNR2, MT-ND6, SHANK2, FOXO3, SPOP, MT-ND5, DARS2, DDX3X, OPN1SW, TXNIP, VDR, DLGAP5, IHH, TP53RK, CXCR2, UFD1, CXCR6, SLC25A1, SRBD1, CNTNAP2, EGLN3, TIMP2, TLR3, EXT2, FOXD3, AMBRA1, SULF2, ACTG1, CRIPTO, TBXT, FXR2, CHRNG, PRPF8, CSF1R, PAPSS1, ADAMTS14, SMN1, IL7, UBXN1, MYH1, CNNM4, SATB1, ITGA2, DNASE1L1, PDLIM2, RHO, PMS2, ZNF687, BTD, NEBL, TAPT1, SKA2, E2F1, IL5RA, CRTAC1, SLC7A11, HAPLN1, EP300, FHL2, MMP11, MBL2, TNFRSF11A, CXCR3, HDAC9, ASPN, TUBB3, OPN1MW2, MADD, WDR81, JUND, VCAN, NUP107, NOTCH3, SYNE2, ZNF804A, PTGS1, SLC19A3, MOG, HLA-DRB1, TAFAZZIN, SIRT1, MFAP5, UTY, CXADR, USP14, USP24, DPT, S100A9, CHST14, TSLP, TIGAR, ATRIP, NOS3, BCL2L11, SHANK3, LAGE3, SLC4A1, TRIM56, SPTBN4, USP11, TNFRSF10D, FEN1, ATF3, IL10, MKX, BNIP3, TBX2, CLDN11, SLC9A1, MUSK, CSNK1E, CYCS, TOE1, TFR2, DNAJB6, UNC13D, IL1RN, SPARC, FSCN2, RBM14, RORC, CABP2, DEFB123, CD63, BMP2, DCAF6, ATM, LY96, MRE11, DUSP6, PIGW, MT-CO3, ZMPSTE24, GDF2, PTCH1, CAV3, EZH2, TRIP11, MSX1, ERAP2, AKR1B1, PPIH, ANGPTL4, MPV17, HIF1A, FPR1, ST13, GAD1, ATP6V0E1, IRAK1, AQP2, IL13RA2, PDGFB, NUP62, ASIC1, GPM6A, DNM2, ERCC2, CD24, CIAO1, PDSS1, STING1, CD19, TBX5, COL6A2, PNPLA6, BTRC, LIG1, LIG3, GSDMC, CDH4, BPNT2, KCNA5, SOD1, DCT, NPC1L1, NTRK1, CKMT2, ALPI, KRT8, MDFI, FGF3, UBR5, TYK2, TGM2, CACNA1S, MIA, MFN2, ADA, GDF3, COL2A1, TP53, TYR, BMP4, TREM2, NODAL, EPAS1, TWIST2, CAT, RPL3, XYLT1, FOXG1, SLC31A1, DDAH1, MECP2, CAPN1, BEST1

Column: pone.0359621.s004.xlsx-Sheet1-Unnamed_2
Genes (59): FOLH1, PLA2G1B, TLR9, GSK3A, PTK2, CYP3A4, TRPA1, SDHA, PTPRC, NOS3, SIRT2, MGLL, JAK3, ERAP1, RORA, SMAD3, RPS6KB1, CTSG, CNR2, GSK3B, CASP9, PTGS1, NR3C1, TERT, CAPN1, FGFR1, CTSK, MAP2K1, MAP3K7, ALPL, DDAH1, PDE10A, MIF, PTGS2, JAK2, NOS2, NTRK1, ACE, ERAP2, SLC6A3, S1PR2, DDR1, PDGFRA, MMP2, MAPK8, JAK1, CTSL, MTNR1B, CSF1R, EIF2AK4, MAP3K3, MAPK14, DRD2, TSPO, CXCR2, RELA, SDHB, ITGAV, CDK9
